Paper: PMC2702665
Source: Rummagene, which extracts columns of genes from supplementary tables. Genes are given as human symbols even where the study used another organism, and not in the table's order.

Column: v1.xml-Table_1-Receptor
Genes (19): ACKR4, CCR1, CCR10, CCR2, CCR3, CCR4, CCR5, CCR6, CCR7, CCR8, CCR9, CX3CR1, CXCR1, CXCR2, CXCR3, CXCR4, CXCR5, CXCR6, XCR1

Column: v1.xml-Table_1-SystematicName
Genes (39): CCL1, CCL11, CCL13, CCL14, CCL15, CCL16, CCL17, CCL19, CCL2, CCL20, CCL21, CCL22, CCL23, CCL24, CCL25, CCL26, CCL27, CCL28, CCL3, CCL4, CCL5, CCL7, CCL8, CX3CL1, CXCL1, CXCL10, CXCL11, CXCL12, CXCL13, CXCL16, CXCL2, CXCL3, CXCL5, CXCL6, CXCL8, CXCL9, PPBP, XCL1, XCL2
